Paper: PMC12707917
Gene lists read by software from the paper's tables and supplementary files (Rummagene). Names were converted to human gene symbols, whatever the organism studied; row order is not kept.

Column: cmr-2025-0032-0006-549416.nxml-Table_5-Figure
Genes (10): RPS13 RPS15 RPS16 RPS17 RPS18 RPS19 RPS20 RPS21 RPS23 RPS24
